Paper: PMC12754565
Source: Rummagene, which extracts columns of genes from supplementary tables. Genes are given as human symbols even where the study used another organism, and not in the table's order.

Column: NEP3-3-386.nxml-Table_1-Gene
Genes (7): ACE, NR3C1, COMT, F7, CTSB, SLC6A3, CASP3

Column: NEP3-3-386.nxml-Table_2-Gene
Genes (6): NR3C1, SLC6A3, CTSB, COMT, CASP3, ACE

Column: NEP3-3-386-s002.xlsx-Sheet1_2-ITGAM
Genes (43): NOS2, ACHE, IL6, TNFRSF11B, GABBR1, TNF, MAPK1, BCHE, ALB, HMOX1, SOD1, IL18, APP, REN, CD83, IGF1, CYP2E1, ITGAL, GABRA1, HTT, CAT, IL1B, CD40, CSTB, MX1, CD40LG, ICAM1, CHAT, CXCL1, BAX, NOS3, TP53, BACE1, CHRNA7, CASP3, GRIN2B, CXCL10, PTGS2, NQO1, NFKB1, BCL2, MPO, CCL2
